Paper: PMC8542724
Source: Rummagene, which extracts columns of genes from supplementary tables. Genes are given as human symbols even where the study used another organism, and not in the table's order.

Column: fnmol-14-697416.nxml--Target
Caption: associated with MM activation. The effects of miRNAs on MM polarization are summarized in **Table 1**  The effects of miRNAs on microglia/macrophage polarizationEGFRTLR4SMAD6KLF4C/EBP-αArg-1PTEN
Genes (5): TLR4, SMAD6, EGFR, PTEN, KLF4
